Paper: PMC9822106 (part 46 of 178)
Source: Rummagene, which extracts columns of genes from supplementary tables. Genes are given as human symbols even where the study used another organism, and not in the table's order.

Column: pcbi.1010761.s009.xlsx-Endo_GEMs-V5152
Genes (23): HS3ST1, TOP3A, ZNF708, ZNF552, AEBP2, GLT1D1, C5orf22, GLE1, RFXAP, ARMC2, PROCA1, PIGN, FNDC1, ZNF567, ASPHD2, TFRC, TMEM200A, STX1A, HELZ, FANCA, KIAA1958, CORO7, KLK6

Column: pcbi.1010761.s009.xlsx-Endo_GEMs-V5153
Genes (23): HUS1, SPMIP4, SORL1, GPM6B, TCN2, ZNF426, TXN, ELF3, MTA2, SPINT2, SLC11A1, AKR1C1, PRCD, TIGD1, DNAJB1, ABAT, RAB9A, EVI5L, STAU2, WHRN, SH2D1A, PNPLA2, KLHL6

Column: pcbi.1010761.s009.xlsx-Endo_GEMs-V5154
Genes (29): COL17A1, ATG2A, RAPGEF6, CXCL2, S100B, RPS6KC1, TPD52, LIM2, BKGD, MTHFSD, NCOR2, BNIP3L, TRIM46, KLHL12, METTL4, AGFG2, SORT1, TBC1D24, RCBTB1, CCL17, PRRX1, NMUR1, HEATR1, GSE1, KMT5C, TBXAS1, TMEM229B, ZNF563, ZXDA

Column: pcbi.1010761.s009.xlsx-Endo_GEMs-V5155
Genes (24): PLEKHG2, MMP11, SRCAP, MT1X, GPX2, FAS, DENND2D, RCAN2, SIGLEC14, RNF111, CCN5, HCFC1, ZSWIM4, EBLN2, CLNK, GGT5, MYBL1, SEPSECS, FDXACB1, ASAH1, TESC, ATF1, KLK1, ZNF564

Column: pcbi.1010761.s009.xlsx-Endo_GEMs-V5156
Genes (23): TPM2, CPVL, LAT2, TMPRSS11E, MOB1B, SULT1A3, TATDN2, RRAGB, ZBTB37, ARK2C, PIF1, NCOA1, PLEKHG3, COL13A1, RGS5, NOTCH3, HERC6, BACH2, ZBTB14, AEBP1, RNF146, ZNF611, IFITM10

Column: pcbi.1010761.s009.xlsx-Endo_GEMs-V5157
Genes (21): ZNF775, IGFBP3, RIPK3, CLIP4, TNNT3, BLOC1S3, ANKRD37, MFHAS1, PRRX1, WDR7, CBX4, GLT1D1, SPRR2E, CD302, MAP2K6, TTC39B, SLCO2A1, CD247, OMA1, TTC12, H4C5

Column: pcbi.1010761.s009.xlsx-Endo_GEMs-V5158
Genes (23): FCGR3A, WDR76, RASGEF1B, BLTP3A, CA5B, ZNF557, C2orf68, RHCG, SLC8A1, ZSCAN5A, EPB41L3, ABCD1, PIP, ACRBP, CD4, PCLAF, ARRDC4, EXOC8, TENT5A, ZNF211, PLXDC2, XCL1, GOLGA8A

Column: pcbi.1010761.s009.xlsx-Endo_GEMs-V5159
Genes (25): ZNF516, SERPINE2, KRT14, IPMK, AP1AR, PILRB, RTKN2, TAF1, SPRR3, STRN4, SP140L, YPEL4, STXBP5, GPD2, INPP5A, ARK2C, PPP1R3D, AFAP1L2, URGCP, SELE, SLC8A1, AP4E1, PRDM8, CXCR3, RRAD

Column: pcbi.1010761.s009.xlsx-Endo_GEMs-V5160
Genes (22): CLIC3, BORCS5, DOT1L, TRMT13, STAT2, TRIM21, ZNF181, RHOU, RPAP1, SLC16A3, SPIB, METTL16, PGM2L1, MMP17, IL10RA, ZNF516, LAG3, S100A14, TMCC3, MS4A6A, TUBD1, H2BC11

Column: pcbi.1010761.s009.xlsx-Endo_GEMs-V5161
Genes (21): TYW1B, F2RL3, ZMYM5, MPZ, AQP9, UBE2C, DSC3, GDAP2, ZNF563, MAP9, CPNE7, BICD1, MME, SLC18A2, DAPP1, NRAS, FAM110A, CD8A, SIGLEC14, CCRL2, RGS9

Column: pcbi.1010761.s009.xlsx-Endo_GEMs-V5162
Genes (24): S100A14, HSD11B1, FBXL17, GIGYF1, KLHL12, RAB37, CXCL10, MAGIX, FCRL6, PIK3CB, TACSTD2, IL10, ZNF740, CLDND2, TMEM116, ARHGAP19, LTB4R, MAP3K1, ZNF429, PDGFB, LOXL1, BDKRB2, KCNJ2, L1TD1

Column: pcbi.1010761.s009.xlsx-Endo_GEMs-V5163
Genes (24): ASB1, GAB2, PPIF, CPE, SPP1, RSKR, ZNF628, CD6, ALOX5AP, POLR1F, ZNF74, AUTS2, MYB, TUBB4B, MPP7, APOE, ZNF345, PDP2, HS3ST3B1, JUN, MBTD1, TNS2, FUOM, SLAMF1

Column: pcbi.1010761.s009.xlsx-Endo_GEMs-V5164
Genes (21): KCTD2, HTRA3, VSTM1, BATF, PHF8, TCN2, TUBB, NPIPB15, GNA15, ARSG, PMS1, PARP6, MAP1LC3B2, SPON2, N4BP2, KIAA0319L, AJM1, NCOA4, PRR7, MAGEE1, RGL4

Column: pcbi.1010761.s009.xlsx-Endo_GEMs-V5165
Genes (23): CEBPD, AMPD3, FBP1, TRIM4, GPX2, NNMT, MROH8, TLR5, SDCBP2, MCPH1, LYG2, CST1, MEGF9, GRK3, DCP1B, PPP3R1, AREG, PLAC9, ABCA4, CDKN2A, ENHO, MTFP1, EGFL6

Column: pcbi.1010761.s009.xlsx-Endo_GEMs-V5166
Genes (21): CBLL1, IL12RB1, ACTR3B, TBK1, MICB, APOC1, GPX2, WWP2, GABPA, SECTM1, NBPF15, CYB561D1, TMEM200A, MTERF1, PHLPP2, VMAC, VAV1, GMPR, ATP10A, MYLIP, YPEL2

Column: pcbi.1010761.s009.xlsx-Endo_GEMs-V5167
Genes (25): ZCCHC2, WDR83, BNC2, BMAL1, ING5, PPOX, CD52, F3, NICN1, HSPA1L, SEMA7A, CSF2RA, BICDL1, ZNF16, KRT8, UBXN2B, PIGR, ZNF517, DSE, PGGT1B, RNF19B, NAP1L3, PLB1, PRKCB, MTMR10

Column: pcbi.1010761.s009.xlsx-Endo_GEMs-V5168
Genes (23): CFB, TK1, TRIM39, STARD9, RALGPS2, COL6A3, LPAR5, WNT10A, PLEKHM1, YY2, SDC1, DYRK2, IGFBP6, MAP3K5, AP1S3, TMEM65, SLC25A38, RPA4, ASS1, MCEMP1, SGK3, ARHGEF37, GSE1

Column: pcbi.1010761.s009.xlsx-Endo_GEMs-V5169
Genes (23): APBB3, ZNF577, FCER2, SP140, TPD52, ABHD10, SRGAP3, TNNT1, H2BC21, APOA1, LILRB4, PLEK, HOPX, CD70, SERPINB7, OPRM1, RASA3, ACOT4, SLC1A7, TIPARP, TBXAS1, CXCL16, PTHLH

Column: pcbi.1010761.s009.xlsx-Endo_GEMs-V5170
Genes (22): FGD3, MVB12B, OPRL1, ZNF8, SH2D1A, GATD3, RRN3, FLT1, ZDHHC2, AP1S3, FOXP3, BCL6, CLEC7A, GK, ALS2, TACC3, OSBPL11, ZNF107, OTUD3, JMY, TNK2, SYS1

Column: pcbi.1010761.s009.xlsx-Endo_GEMs-V5171
Genes (24): MBD2, MGP, CUL9, SLC14A1, ZFP90, PRDM8, NRG1, C5AR2, S100A12, COL17A1, PCDH12, FCGBP, COMP, IER2, ZNF605, HOXB2, TSGA10, INO80B, CD83, DBT, WFDC2, FBRSL1, CYSRT1, SAMTOR

Column: pcbi.1010761.s009.xlsx-Endo_GEMs-V5172
Genes (23): TPPP3, PRR5L, SUGCT, CD70, SPMIP8, PPP1R3F, HASPIN, CYGB, CYP4V2, TTC33, IL6R, STX1A, ABCC10, MMP12, MUC16, STRADB, PLEKHA2, RNF170, H4C5, RBM45, SORT1, ZNF429, ZNF304

Column: pcbi.1010761.s009.xlsx-Endo_GEMs-V5173
Genes (25): CYTH3, LRRK2, TFRC, AKAP5, RPAP1, MUC4, SECTM1, HSPA1B, CCL20, STK38, RCBTB1, FEZ1, RSAD2, AGO4, EHBP1L1, TMEM120B, ZNF236, HLX, NPLOC4, DLG4, ABCD1, TMPRSS11B, SCAI, RPS27, ZNF582

Column: pcbi.1010761.s009.xlsx-Endo_GEMs-V5174
Genes (25): CDC20, PDGFRA, H2AC25, RSKR, FANCB, SNAI2, RGPD5, PLCXD1, ZFP82, GATA3, PAPPA, MT1F, CA2, ARL11, IGSF8, SNIP1, PALM, RAB33A, OAS3, PRSS8, SLC46A3, ZCCHC24, ZNF318, HPS3, GAS7

Column: pcbi.1010761.s009.xlsx-Endo_GEMs-V5175
Genes (22): POU2F2, FBXW8, WDR44, TDRD9, SOCS7, ZDHHC7, GPR160, PIF1, ALDOC, NOXA1, POLI, TESC, ZNF134, PLK1, SAP25, MAP3K12, ZFR, PIP5K1B, CLEC4D, ZBTB40, TTC21A, FANK1

Column: pcbi.1010761.s009.xlsx-Endo_GEMs-V5176
Genes (23): KCNQ1, MAGIX, KLK1, PTPN22, EGFL6, PRICKLE4, SPNS3, PDZD8, ARL11, PMEPA1, PTX3, ABRAXAS1, CD2, EDEM3, SYNGR1, ACOT4, AKNA, LAX1, ZNF16, CD69, RCSD1, ANAPC1, SAA1

Column: pcbi.1010761.s009.xlsx-Endo_GEMs-V5177
Genes (26): PRSS22, RGS5, ZNF212, CSF1R, SLPI, DNASE1, USP20, TMEM143, RGS4, MATK, MAU2, ARK2C, SLC16A13, CLEC5A, MEF2D, MT1M, CFAP410, FADS3, ANKDD1A, VMO1, ASB7, ZNF41, AUTS2, PAQR7, TNFRSF13C, DCAF1

Column: pcbi.1010761.s009.xlsx-Endo_GEMs-V5178
Genes (25): ZNF101, KIR3DL1, OSGEPL1, RNASE7, MMRN2, FTH1, MVB12B, NRF1, NDST2, PIGR, COL1A2, KAT6B, PALMD, KIF19, ZNF569, GPNMB, KYAT1, LRRC8D, CCDC88B, HACD4, CD1C, COL4A1, CIITA, TAF6L, HSPA1B

Column: pcbi.1010761.s009.xlsx-Endo_GEMs-V5179
Genes (25): EPCAM, PGLYRP2, LTF, GPR162, MTF1, PRH1, GPC3, PELI3, SLC5A3, NTS, FST, RAB20, TNFSF15, RAD51B, MAPK8IP3, KIFC2, NCF1, IRAK3, TAF1C, MYL5, KRT17, FMO4, THBS2, FTL, ZBTB16

Column: pcbi.1010761.s009.xlsx-Endo_GEMs-V5180
Genes (22): ZNF329, CXCL17, TRAK2, CEP295, IGF2, SPON1, CRYAB, PPM1N, PATL2, TNIK, ZNF784, CLMB, TK1, MYO7A, IQCN, TNFSF15, CXADR, TC2N, RENBP, FZD3, MT1M, MAD2L1

Column: pcbi.1010761.s009.xlsx-Endo_GEMs-V5181
Genes (23): FXYD7, TRPM2, IFITM10, SQLE, ACACB, BICDL1, SBF1, GCC1, CEP128, RHBDD1, LLGL2, DRAXIN, CACNA1A, PMCH, RPS3A, SOX9, ATF7IP2, ASPM, CCL18, USP38, SOCS1, BCLAF3, IL23A

Column: pcbi.1010761.s009.xlsx-Endo_GEMs-V5182
Genes (20): RPL7, TRPV2, PAK1, ASB1, CYSLTR1, ZKSCAN2, FUCA1, SEPSECS, DAPK1, CD33, ZCCHC24, LMBRD2, APLN, MSMP, FABP5, C19orf38, RAB39B, FBRSL1, HS3ST3B1, LAMA4

Column: pcbi.1010761.s009.xlsx-Endo_GEMs-V5183
Genes (24): CCDC28A, CD14, FRMD8, DENND1B, DDX3Y, MCPH1, H2AC8, ZFYVE27, ANGPTL4, RPA4, NCF1, KLRF1, ZNF546, SNX18, OSGIN2, NAA30, C16orf54, GK, CHRNB1, KRT16, UQCC5, L3MBTL4, ACSL6, SLC35E2B

Column: pcbi.1010761.s009.xlsx-Endo_GEMs-V5184
Genes (25): DNHD1, DENND2C, MITF, FIZ1, HCAR3, TRAT1, NBPF15, NPLOC4, ZNF641, RARRES2, MYLK, ZNF678, HHAT, ENPP2, H2AC25, PTGER4, TTC9, SLC1A7, TNFRSF12A, CD200R1, YPEL2, MXRA5, ZSCAN18, ADGRG1, TMEM156

Column: pcbi.1010761.s009.xlsx-Endo_GEMs-V5185
Genes (23): CLMN, CEBPA, FMOD, ACAP3, PSAP, PTN, CCL3, CSF3R, QTMAN, ATP5MGL, MINDY1, SCN3B, SOX2, TMEM71, CCNB1, STAC3, SMG5, XYLT1, ADAM12, RGL4, ZNF319, PNOC, CRCP

Column: pcbi.1010761.s009.xlsx-Endo_GEMs-V5186
Genes (24): CRTC1, ZNF891, TRIM59, VPS33B, GATA3, CYB5D1, SGK3, IL4I1, BRPF3, ECM1, FMR1, MMP7, ZNF573, LPCAT2, RNF144B, COL11A1, BCL2, TMCO6, SEL1L3, ZNF507, CFP, CALML3, PANK3, F5

Column: pcbi.1010761.s009.xlsx-Endo_GEMs-V5187
Genes (19): DHRS3, ALDOC, ABCD2, ACP5, AP5B1, FPR1, COCH, GLT1D1, ZHX2, ZNF641, ZNF18, MAL, KRT6A, AP1S2, SAT1, COL6A3, SYTL3, LIPT1, TNFRSF18

Column: pcbi.1010761.s009.xlsx-Endo_GEMs-V5188
Genes (25): LYPD3, C3orf62, ZNF225, LAT2, TTL, PDZK1IP1, SIT1, ZNF566, CCDC7, MITF, CFAP410, TMEM260, ZFP30, TFEC, PDE7B, THBS4, CLCA2, PDGFRL, CLCN6, ACOX1, RPL23A, BICC1, PARD6A, ZC3H10, DENND4C

Column: pcbi.1010761.s009.xlsx-Endo_GEMs-V5189
Genes (26): RRN3, KLHL27, VSIG1, CCDC136, CXCL2, LMNB1, PTCH1, OTUD1, SLC25A45, AHNAK2, ULK2, SPNS3, CCDC126, S100A12, LRRC8D, PROSER1, ARHGEF6, ETV1, WNT2, ZNF699, CPEB2, BCAS4, ADAM12, RELN, CENPV, PATL2

Column: pcbi.1010761.s009.xlsx-Endo_GEMs-V5190
Genes (23): ZNF445, PLCL1, SUSD1, NINL, LRRC15, FBXO9, IER2, SAXO6, ACRBP, ARHGEF40, CHN2, ZNF395, ACADSB, SMCO4, RTKN2, MMP10, TK1, GABRP, SYT5, LGMN, CHI3L1, SPINK6, SP4

Column: pcbi.1010761.s009.xlsx-Endo_GEMs-V5191
Genes (22): KRT15, CTSS, H4C5, FMO4, KIAA1328, STAB1, RPA4, RGCC, ZNF10, FRY, QTGAL, ZBTB14, FANCB, NUSAP1, KIF20B, VILL, MAN2B1, CCR7, WFDC2, RGS2, SEPSECS, TIGD1

Column: pcbi.1010761.s009.xlsx-Endo_GEMs-V5192
Genes (23): SPARCL1, TCEANC2, ISLR, TNNC1, BLNK, SLC25A40, SIRPB2, ZNF212, RGS1, CLCN5, CYBRD1, PTHLH, NDST2, CYTH3, SPIN4, FRMD3, DNAJA4, POLL, HMGB2, ZNF317, ZIK1, NOP9, WDR76

Column: pcbi.1010761.s009.xlsx-Endo_GEMs-V5193
Genes (24): TRMT2B, GDF10, FSD1, ATP1B1, RNASEL, MAL2, GPA33, RRM2, FXYD3, KIF22, KSR1, SDC4, STRBP, RGS2, NCOR2, CCDC32, GREM1, H2AC25, SDC1, ARHGAP24, ZBTB16, ADGRF1, ITPR2, BCL11A

Column: pcbi.1010761.s009.xlsx-Endo_GEMs-V5194
Genes (24): ADRB2, PAPOLG, GPX2, RGS14, DAPL1, SPI1, ERCC6L2, RND1, CCDC144A, CDKN2C, ALPK1, ZNF316, PCBP3, AREG, PTGS2, EXTL3, PIK3R5, KYNU, KIAA0930, MEI1, PHLDB3, OSGIN2, CLDN11, KIAA0319L

Column: pcbi.1010761.s009.xlsx-Endo_GEMs-V5195
Genes (20): C2CD2L, MYEF2, ETV7, POLH, FAM110A, SSTR3, NEFL, NAAA, MRI1, RFFL, CHST15, ATAD2, TSPAN1, VCAN, BCKDHA, ZNF107, HEMK1, AGL, FHIT, COL11A1

Column: pcbi.1010761.s009.xlsx-Endo_GEMs-V5196
Genes (22): ZBTB16, JSRP1, SPARC, CCDC57, PITPNM1, KIF19, EIF4E3, SOX9, ZNHIT6, APOBEC3C, UBASH3B, PRKACB, TACC3, GNG4, IL1A, LFNG, SEMA3B, KDM1B, ALOX5AP, CD9, PLEKHG3, COXFA4L3

Column: pcbi.1010761.s009.xlsx-Endo_GEMs-V5197
Genes (25): ZNF335, EDN2, ACTA1, INO80B, FTL, IRF7, ZNF28, ZBED4, SLC12A6, KYAT1, ZNF510, ZNF776, TEP1, PLTP, TPRG1, PRPF18, FN1, FAM217B, ABCA4, SCN9A, GPR155, SSBP2, RBM43, MESP1, LILRB4

Column: pcbi.1010761.s009.xlsx-Endo_GEMs-V5198
Genes (24): CLEC10A, MAP1LC3B2, NMB, CD4, NCALD, CD34, ITGB4, TRAPPC14, DTHD1, ZNF143, GPRC5A, MED23, SIGLEC1, TAGLN, PRH1, PRR7, ZNF571, CST1, AKR1B10, DENND6B, KIF19, ZNF160, PIGN, LPAR2

Column: pcbi.1010761.s009.xlsx-Endo_GEMs-V5199
Genes (22): DCAKD, INHBA, KRT8, CARMIL2, NPIPA1, KCNE4, MMP12, CALML3, CALHM2, ZNF548, TPD52, STAMBPL1, SIGLEC14, HRH2, HEMK1, NCCRP1, SAMD9, ESM1, TCAP, ZNF432, KLRB1, TMEM86B

Column: pcbi.1010761.s009.xlsx-Endo_GEMs-V5200
Genes (24): FAXDC2, ZNF891, UBE3D, TXN, SAMD4A, TTC12, KIAA0586, CYSLTR1, PREX1, CLCN5, COL15A1, RND1, PLCG2, ENHO, BCOR, FBXL17, SPRR2G, SOBP, NKG7, MAGIX, SULT1A1, TAPBPL, ALDH1A1, CEP295

Column: pcbi.1010761.s009.xlsx-Endo_GEMs-V5201
Genes (25): SLC16A7, ASPN, SNX10, PRR4, ATG9A, CCDC141, ELL2, CABLES2, APBB3, ULK4, KLF12, SC5D, KIF21A, MPP7, LRRC25, EID3, SIRPG, FGF7, IL1B, TESC, ACCS, METAP1D, ICAM1, NRGN, PRELP

Column: pcbi.1010761.s009.xlsx-Endo_GEMs-V5202
Genes (20): PID1, BANK1, ACACB, HDAC4, ZDHHC1, RAB12, LAT2, PRSS22, ABCD2, SLC25A42, SLX4, LRRC75A, SNX10, EREG, IRGQ, CFAP410, GNG2, ARHGEF37, FPR3, HAGHL

Column: pcbi.1010761.s009.xlsx-Endo_GEMs-V5203
Genes (20): TRAPPC11, PPP2R2B, ZNF141, RBP5, PTGS1, CYTH3, SENP3, FAAP100, SLC26A11, ZNF225, DIRAS3, PLEK, CARNMT1, CIDEB, GPRIN3, CALHM6, PPIF, IQCB1, LRP2BP, TRPS1

Column: pcbi.1010761.s009.xlsx-Endo_GEMs-V5204
Genes (24): TFEC, ADA, FTL, DUSP1, SERPINF1, RBSN, SESN3, ZNF385A, L3MBTL4, SHROOM4, THAP1, SLCO2B1, CKM, CHI3L2, RNF130, MMP2, SCG5, APCDD1, RTKN2, TCAF2, IFIT2, CLDN11, COL5A3, C17orf67

Column: pcbi.1010761.s009.xlsx-Endo_GEMs-V5205
Genes (26): HIGD1B, PRKACA, NPIPB5, ITGA10, TSPAN7, CDKN2A, KIAA0513, IGFBP2, LGALS7, ACP5, FAM13A, HOXB2, TMEM62, SERPINB4, TRIM59, POLG2, MSMP, CAPS, HK2, SLC7A7, USP51, ZNF808, PARP8, PROSER3, SPOCK2, TTC21A

Column: pcbi.1010761.s009.xlsx-Endo_GEMs-V5206
Genes (24): LMTK2, HIC2, FBXO41, HMBOX1, MPZL3, LRIG1, MAOB, CPNE5, TBCCD1, ETV7, RHPN1, LRRC75A, INSIG1, SEL1L3, TNFSF12, ACACB, ATAD2B, TENT4B, TRUB1, IL7R, VSIG1, FAM117A, SRGAP3, ENPP4

Column: pcbi.1010761.s009.xlsx-Endo_GEMs-V5207
Genes (23): RDH10, ADM5, SERPINB3, CYP3A5, RBM48, NBPF14, VPS54, ZNF44, GGA3, CLDN3, COL4A2, ITGB4, PLCXD1, PHF7, SIT1, FCGR3A, SESTD1, ZNF28, TM4SF18, DUSP2, SOD2, CRACR2A, SORD

Column: pcbi.1010761.s009.xlsx-Endo_GEMs-V5208
Genes (24): CSF1, TMEM164, OTULIN, STAM, LMTK1, RFESD, RTP4, ALOX5AP, SPINT1, CD96, GRAP2, AKAP12, COL10A1, PIGN, LEPR, FBLN1, MICAL1, HOMER1, GPC3, KLHDC1, SORD, TNFRSF10D, ZNF350, MATK

Column: pcbi.1010761.s009.xlsx-Endo_GEMs-V5209
Genes (24): PTTG1, LOXL2, INSL3, FGR, SLFN12L, ZSCAN16, TRMT2B, PIF1, ARHGAP11B, GPX3, C2CD5, CD70, CALHM6, PGBD4, ZNF783, BNC2, CYBRD1, CD27, FTH1, ASPHD2, KCTD7, PLEKHG2, ZKSCAN3, SLN

Column: pcbi.1010761.s009.xlsx-Endo_GEMs-V5210
Genes (23): ZBTB40, GPR65, SERPINB2, ABAT, ADAMTS2, MRNIP, OPRL1, TCAP, TMEM176B, COL3A1, ZNF80, MFAP5, IFIT1, CD68, KLHL8, BCO2, CLDND2, SGF29, TMPRSS11E, CSF3R, C1QB, ZBTB37, SMIM5

Column: pcbi.1010761.s009.xlsx-Endo_GEMs-V5211
Genes (23): ZNF589, SLC25A20, SLC60A2, CXCL3, KYAT1, H4C8, CLK2, ARHGAP24, BCL11A, ACTC1, PUS10, CLEC4A, STAT6, SLC22A15, KLRK1, GLUL, PHLDA2, ZDHHC2, C12orf75, NECTIN4, CCL5, SMIM5, APOBEC3G

Column: pcbi.1010761.s009.xlsx-Endo_GEMs-V5212
Genes (28): PHLDA2, TMEM143, GPRASP1, HIVEP2, GZF1, ZBTB18, NOP9, C3AR1, ZNF257, CLEC10A, ABCA1, CTLA4, PTPRG, ACSL1, SPOCK2, SBSN, TACC3, GDPD1, NR5A2, CCL7, ZNF141, ZC3H10, DUOX1, OASL, CNTRL, SDC4, EIF4E3, PMCH

Column: pcbi.1010761.s009.xlsx-Endo_GEMs-V5213
Genes (23): CCNT1, PPP1R12B, TLR5, PRKACB, TRIM66, PDGFB, SLC22A15, TPRN, PYGO2, DOCK10, ATAD2, NLRX1, ZNF700, GEM, EPCIP, TGFBI, NPL, MACIR, ULK2, AP5B1, PXYLP1, ZNF155, SFRP4

Column: pcbi.1010761.s009.xlsx-Endo_GEMs-V5214
Genes (26): CD7, CSF2, CD40LG, NINJ2, RRM2, DOCK2, ITPRIPL1, LRRC15, MEGF9, LRRC25, AVL9, ZC3H4, PLEKHA2, OSCAR, CLEC7A, METAP1D, PLTP, GREM1, RRM2B, ZFYVE28, MYL2, THAP2, CCL8, AQP1, HES4, SELL

Column: pcbi.1010761.s009.xlsx-Endo_GEMs-V5215
Genes (27): ZNF180, ATXN7L1, TBC1D19, PIGB, NOMO3, TIPE2, NPW, CCL4L2, SERP2, CLMB, KLHL6, SLC15A4, IL1R2, MX2, POU5F2, GNA13, IGF2, ALS2, STRADA, RNF135, RETREG1, MACIR, S100B, EPHA4, CST3, CD86, ZNF100

Column: pcbi.1010761.s009.xlsx-Endo_GEMs-V5216
Genes (24): MLLT11, GPR34, ZNF569, BCO2, SNX13, ALG6, POU2F2, AGR3, CDKN3, TMEM182, C6orf132, STAC3, CCL2, RAMP3, CDH23, NRG1, PARD6B, C17orf67, ZNF780A, TBCCD1, EAF2, FAM174B, ANKRD49, FBN2

Column: pcbi.1010761.s009.xlsx-Endo_GEMs-V5217
Genes (25): MT1G, ZNF181, ZC3H12A, SLC7A6, TNFSF12, SYK, CTSS, UCHL1, SERTAD3, KCNMA1, NTS, CNTRL, CEBPA, ITGA6, IL6R, ERO1B, CENPF, DUOXA2, NUP43, EEIG2, RARRES1, CAPG, ACADSB, FDXACB1, PLOD2

Column: pcbi.1010761.s009.xlsx-Endo_GEMs-V5218
Genes (20): RUBCN, NLK, RAB33A, CNPPD1, NPPC, ZNF142, TAFA2, STAC3, CDCA7, TCFL5, KLHL17, ANKRD35, ALOX5AP, LMBRD2, SETD1B, KIF21B, CPEB3, DHFR2, GPNMB, IL13RA1

Column: pcbi.1010761.s009.xlsx-Endo_GEMs-V5219
Genes (20): POLD4, GZMB, TMEM143, NDST2, CDC14A, UBASH3B, KLRC1, LILRB4, CPM, NBPF12, KRT15, ZNF641, HRH2, EGLN3, IL11, CCDC144A, SIRPB1, REL, NUAK2, CIPC

Column: pcbi.1010761.s009.xlsx-Endo_GEMs-V5220
Genes (25): LAX1, MKI67, CD248, RNF157, RNF130, UBE2C, SPIN4, RARRES2, CXCL11, LOXL1, CPAMD8, KIF3A, RADX, COL12A1, S100A9, HACD4, CCDC180, ZBTB37, POLI, CCDC3, ZNF784, POLR2M, TMEM229B, LMO7, METRNL

Column: pcbi.1010761.s009.xlsx-Endo_GEMs-V5221
Genes (21): CXCL6, HTT, DMGDH, PBX3, FIG4, IGF2, TNFSF4, BEX2, SIRPB1, ZNF333, UPP1, KRT13, C2orf69, TACSTD2, ZNF557, UPK1B, SPARCL1, CEBPA, CNNM2, TIPARP, TOX

Column: pcbi.1010761.s009.xlsx-Endo_GEMs-V5222
Genes (24): HPGD, EVI5L, FGFBP1, CXCL3, PLTP, RPP21, GZF1, PTN, STK38, IGSF8, ZNF829, CASP2, C6orf132, RPS6KC1, ALDH1A1, NPIPB5, BNC2, CFD, GLUL, SLC7A5, SPIN4, CPEB2, PHKA2, PPM1N

Column: pcbi.1010761.s009.xlsx-Endo_GEMs-V5223
Genes (27): RETREG1, HIRA, PROSER3, RAB33A, BTLA, STAM2, SEMA3C, BCAS4, RGS1, BACH2, NLK, NR2F2, KCNQ1, PTPRJ, TRANK1, SEMA3B, CEP78, DAPK2, MPZL2, EID2B, SLC18B1, EGFL6, ZNF891, APOE, FAM184A, SLC2A1, PLEK

Column: pcbi.1010761.s009.xlsx-Endo_GEMs-V5224
Genes (20): PRCP, FCRLB, GPR183, CD38, CXCL14, CD86, ZBTB41, MICAL2, ZNF273, XYLT1, OLR1, CHRNE, RABL2A, CD300E, CD300LB, PGLYRP2, PTPRJ, SERPINE2, ASPN, ADRB2

Column: pcbi.1010761.s009.xlsx-Endo_GEMs-V5225
Genes (23): NATD1, ZNF10, TNFSF10, BRWD3, PRDM15, PLK1, PSD4, WDR83, IVNS1ABP, TGFBR1, MDK, ZNF417, KIAA0232, SEMA7A, DYRK2, RGS9, PPBP, LZTR1, ATXN7L1, ADGRF1, DGKD, ZHX2, CIITA

Column: pcbi.1010761.s009.xlsx-Endo_GEMs-V5226
Genes (24): SYTL2, RELN, PCDH1, DNAJA4, CFP, SLC25A40, PTPRS, CD28, KMT5C, ASS1, HSD17B7, DGKA, SEC24A, ZNF577, DMXL2, GPX3, TFF3, MYO7A, RYBP, ZNF287, FOLR2, EFEMP1, CD180, TM6SF1

Column: pcbi.1010761.s009.xlsx-Endo_GEMs-V5227
Genes (26): PATJ, IL1RAP, AMIGO2, CD8B, NKD2, PARD6B, STK39, AGAP2, GPR160, ZNF528, ESR2, TMEM106A, ADA2, CR1, S1PR3, ZNF703, MAP1B, CTSK, CLNK, CSF2, NEK4, SIK3, ATF3, HVCN1, UGDH, CRADD

Column: pcbi.1010761.s009.xlsx-Endo_GEMs-V5228
Genes (28): SPMIP4, KCNK5, CENPV, CLIC5, KRT16, SESN2, SDR42E2, ZNF184, CHRNA1, ATP1B3, ZNF28, VNN1, SLC17A5, FXYD1, CAMK4, ABCD1, ZNF606, COL5A2, RASGEF1B, MAN1C1, CYP1B1, SLC24A1, METTL18, CLK2, ZNF347, TMEM62, POC5, USP32

Column: pcbi.1010761.s009.xlsx-Endo_GEMs-V5229
Genes (25): NSF, DOCK2, P2RX5, IGIP, PAEP, TSPAN7, CEBPB, RAB31, KRT6B, FOXO4, ABCD2, HELB, APLN, ZNF169, KLF12, LTB, GSTA1, BCOR, H2AC8, JUN, MS4A7, SLC25A20, PCDH1, B3GNT5, SAP25

Column: pcbi.1010761.s009.xlsx-Endo_GEMs-V5230
Genes (25): ZNF92, PITX1, PLAUR, DLL4, GTF2IRD2B, CD7, ADAP2, ADAMTS10, IL23A, PTGER4, NCAM1, G2E3, CNOT6, ZFYVE26, TEP1, GSE1, SLC16A13, DENND10, ZNF251, RAB31, CCR1, DMXL2, ABTB3, TRABD2A, PRMT7

Column: pcbi.1010761.s009.xlsx-Endo_GEMs-V5231
Genes (25): CSNK2A2, ZNF319, ADAM19, SESN3, RRP12, NRF1, SCGB1A1, SNAPC4, ZBTB18, TNFRSF11B, HP, LAT2, ABCA7, BAHD1, ACKR1, MMGT1, OLFML2B, GPNMB, KLRC2, RGS2, KIR2DL4, AXL, RIC1, VAV3, ZNF275

Column: pcbi.1010761.s009.xlsx-Endo_GEMs-V5232
Genes (22): RGS4, ITPR1, IL10RA, AIF1, TPRN, LMO7, COMP, WFDC2, CABP4, HAVCR2, NCF1, MS4A7, RANBP10, STC2, UTY, TSPAN32, GSE1, RGS5, C21orf91, TYMP, C6orf132, TGFBR1

Column: pcbi.1010761.s009.xlsx-Endo_GEMs-V5233
Genes (27): ADAP2, ZNF431, POU2F2, AHCYL2, CCDC102B, TOP2A, PDIK1L, LMTK2, FDXACB1, P4HTM, HMGCS1, CKAP2, UBE2V1, OTOA, ZNF284, LTB, AKNA, TGFBI, GDF11, LDLR, PDPN, IL7R, HAVCR2, WHRN, ZNF641, IRF8, TDRD9

Column: pcbi.1010761.s009.xlsx-Endo_GEMs-V5234
Genes (19): TNXB, MRE11, GK, CTSD, IL13RA2, TVP23C, PPM1L, CD83, HIVEP2, JAZF1, NBPF9, SLC26A11, RAB11FIP2, AGR2, ATP1A3, PRDM1, SERPINI1, SERPINA1, RBP7

Column: pcbi.1010761.s009.xlsx-Endo_GEMs-V5235
Genes (22): APOM, MMP10, FAM217B, DES, SFRP1, PROX1, APLN, ETV7, ZNF77, APOC1, H4C5, PDE4A, CARD11, HSPA1B, SPATA13, SDC2, CEP250, G0S2, MICAL3, ZNF25, ANKAR, MDFIC

Column: pcbi.1010761.s009.xlsx-Endo_GEMs-V5236
Genes (25): TANGO2, ARAP2, USPL1, TGFBR3, MLYCD, ZNF182, EAF2, NBPF3, TUBD1, TDRD7, PRDM8, FBN2, HERC6, SLC38A12, FCGBP, ATP8A1, CENPF, MRNIP, ADAMTS4, PTGS2, ZC3H10, MRPS24, ZNF699, IL2, GATA3

Column: pcbi.1010761.s009.xlsx-Endo_GEMs-V5237
Genes (23): MIOS, CACNA1A, ATP2A3, CRACR2A, MYADM, RND1, CWF19L1, FBP1, ARHGEF37, DENND6B, ATXN7L1, POM121C, CCSAP, ZMAT1, PTGS1, ZNF227, GUCY1A1, OXNAD1, GNG2, APBB3, SHLD1, MAP9, PPP1R9B

Column: pcbi.1010761.s009.xlsx-Endo_GEMs-V5238
Genes (22): BCL2, RCBTB2, ZBTB18, CACNA2D3, MMP19, MLC1, LRP1, PLA2G6, TOP3B, ADIRF, ARID3B, FXYD3, HPSE, SUGCT, GRHL1, ATG9B, BTN3A3, POC1B, CRCT1, DMGDH, GPR18, PDE3B

Column: pcbi.1010761.s009.xlsx-Endo_GEMs-V5239
Genes (21): AP3S2, H2AC8, ZNF385A, ZNF320, MMRN1, CRABP1, PCBP3, ZNF554, IPCEF1, GAB3, PSD4, APAF1, KRT13, SULF1, RAP1GAP2, EID3, ZNF628, SZT2, SMARCD3, TSPOAP1, PTGDS

Column: pcbi.1010761.s009.xlsx-Endo_GEMs-V5240
Genes (23): ACTR3B, RDH5, KCNK6, SMAD7, C12orf75, CPLX1, SSX2IP, JAML, ZNF182, TTC39B, PLK1, FICD, ABCA1, ALPK1, CA13, CARD11, ZNF585B, CCL21, ITPRIPL1, FCN1, CRABP2, RFESD, RNF135

Column: pcbi.1010761.s009.xlsx-Endo_GEMs-V5241
Genes (23): CRABP2, MORN3, SNRNP48, FOXK2, ZKSCAN3, PCDH9, TTC9, NQO1, MAL, NTRK2, ETFBKMT, TNFRSF1B, ZNF257, COL17A1, COL13A1, SPIN4, HOXB4, MSC, IFIT2, VPS41, JHY, ACCS, TDRD7

Column: pcbi.1010761.s009.xlsx-Endo_GEMs-V5242
Genes (24): CFB, ZNF155, KIF3A, FOXP4, SDR16C5, DBF4B, RCAN2, INTS4, BLM, ALDOC, ZNF319, IGSF8, STAMBPL1, SAMD3, TRABD2A, PCDH9, ZNF121, GLIPR2, KLHL26, ZNF267, SULT1C4, ZNF510, NPW, STMN3

Column: pcbi.1010761.s009.xlsx-Endo_GEMs-V5243
Genes (29): RGS5, NBPF9, CD200R1, DFFB, PRELP, SCG5, DERL3, ACKR4, AP1S3, TRANK1, ZNF100, SERPINB3, AGMAT, IRF7, MS4A2, GLIPR2, SNX30, TRAPPC9, IGFBP5, ADGRE1, TRIM14, RNF138, THAP2, RARRES1, DNASE1L3, BCAS4, POFUT2, SUSD1, GPX3

Column: pcbi.1010761.s009.xlsx-Endo_GEMs-V5244
Genes (24): KIFC2, ADAMTS2, RBL1, TYMS, MAP1LC3B2, USP35, ZNF274, AGAP6, VPS18, PCED1B, SYNPO2, TMEM170B, RHOU, INTS6L, PRKAR2B, CTSC, SYT11, RINL, GDF11, GMIP, TGM2, ADGRE2, PTN, LMOD3

Column: pcbi.1010761.s009.xlsx-Endo_GEMs-V5245
Genes (23): SNED1, RUNX2, ZNF335, ABHD18, USP51, SBSN, BLK, KANSL2, ANKRD36, SETD1A, CXADR, NECTIN4, ZNF439, CD33, SLC25A44, CSF3, SLC6A14, GZMB, PRRX1, KPNA2, CYP2R1, CPEB3, METTL18

Column: pcbi.1010761.s009.xlsx-Endo_GEMs-V5246
Genes (26): CTLA4, CCDC88B, PTAFR, SFRP1, LAMP3, ZNF678, SLC43A2, DCP1B, IRF8, THBS2, CABLES2, TM6SF1, TMPRSS11E, RBKS, HHAT, ZBTB10, FBRSL1, RFNG, NINJ2, FPR1, KCNN4, POU2AF1, KRT6B, PROK2, AGAP4, BCL11A

Column: pcbi.1010761.s009.xlsx-Endo_GEMs-V5247
Genes (21): AKR1C1, TAF1C, USP32, RBM34, CD5, SH2D1A, NOTCH2, FBXO48, ZXDA, CHN2, SPG11, MINDY1, CATSPER1, TXN, CADM1, EPHX2, MAP3K5, PRRX1, KCNMB3, DRC12, TCEANC

Column: pcbi.1010761.s009.xlsx-Endo_GEMs-V5248
Genes (18): ZBTB26, INSL3, POLD4, ZC2HC1C, RAB20, SEMA3C, ZSCAN16, SEMA3B, LPAR2, DBF4B, APOL3, DAPL1, TSC1, ELF4, EML2, ZNF441, NEO1, BATF

Column: pcbi.1010761.s009.xlsx-Endo_GEMs-V5249
Genes (25): ABI3BP, FAS, HHAT, SLC9A9, LAX1, MNDA, CLDN14, KDM4C, BCL6, BCL3, IL33, LRRC2, IPCEF1, SARM1, LYVE1, RAB31, NBPF15, KLF5, JAM2, MACC1, ATP10A, TMEM120B, MSLN, DOT1L, BCL2L11

Column: pcbi.1010761.s009.xlsx-Endo_GEMs-V5250
Genes (25): TNFRSF25, SMIM1, TNFSF13B, AJM1, FBLN2, ZNF841, ZBTB34, FAS, TOX, MAPDA, STAT4, SYNM, LYPD2, RNASEL, RASA4, BRCC3, SPRR1B, CD33, KCNN4, KCNMA1, CDK1, PRDM8, MYEF2, CLDN11, KIR2DL1

Column: pcbi.1010761.s009.xlsx-Endo_GEMs-V5251
Genes (24): ARHGEF37, TTC12, MMP7, ABCA7, ZNF430, HERC6, RETREG1, OLR1, RAB11FIP1, NAA30, ALDOC, DMKN, SORT1, S1PR3, KAT2B, PHTF1, COL13A1, KLHL27, ZC3H10, ETV7, PRICKLE4, KRT13, FGFBP2, VIPR2

Column: pcbi.1010761.s009.xlsx-Endo_GEMs-V5252
Genes (27): ABCB10, PADI4, LGALS1, PLEKHA2, CPLX1, TBXAS1, PABIR3, TMEM191B, BTLA, DST, ZGLP1, COXFA4L3, CEP162, PTPRS, CAMK1D, GPHRB, FXYD1, BRSK1, DPEP2, FZD3, PXK, TPD52, ZC3H10, ZNF287, CEACAM1, TNFRSF1B, PRKACB

Column: pcbi.1010761.s009.xlsx-Endo_GEMs-V5253
Genes (23): HIRA, CDK19, PIP4P2, PTPN22, MAPK8IP3, HENMT1, HIVEP2, DNAH1, GIMAP8, SLC2A11, DIABLO, FAM184A, NCF1, IDNK, ADA2, ZNF891, PF4, SRPX, C5AR1, DHX58, AP4E1, ZNF585A, AGAP9

Column: pcbi.1010761.s009.xlsx-Endo_GEMs-V5254
Genes (23): CBFA2T3, KRT19, LAG3, ZNF317, CD27, CFB, KLF4, HEATR3, MYEF2, FBF1, HSPA6, USF1, TRIM66, SUGCT, APOBEC3H, ECHDC2, SUMO4, NRG1, AP1S3, PRR5L, OLFML3, RPA4, CD3G

Column: pcbi.1010761.s009.xlsx-Endo_GEMs-V5255
Genes (24): S1PR3, CXorf65, SERPINE2, TNFAIP6, DHX34, SLC25A45, CD200R1, ZNF606, SMAD7, NEU3, MSR1, BCL6, CXCL16, STMN3, TUBA1C, CLIC3, PANK4, PTGER2, HGF, RBM47, RHCG, APCDD1, IL17RB, ZBTB40

Column: pcbi.1010761.s009.xlsx-Endo_GEMs-V5256
Genes (22): IGFBP2, TNFSF13B, EGLN3, SETBP1, TACSTD2, IFI44L, SORBS2, PRKCQ, CDAN1, PRMT9, HOPX, WDR89, ADCK1, ARRDC4, NACA2, BGN, SYT15, GALNT1, RELT, MPHOSPH9, DAPP1, ZNF783

Column: pcbi.1010761.s009.xlsx-Endo_GEMs-V5257
Genes (23): C3orf38, SLC25A30, ALPK1, ZNF682, MSI2, MRC1, PYGL, BICRAL, ZNF333, ABCB4, RUNX1, MITF, PXYLP1, SYNJ1, BCL2A1, PTN, FANCB, GLUL, ULK2, ZNF10, INPP5K, ZNF582, MRGPRF

Column: pcbi.1010761.s009.xlsx-Endo_GEMs-V5258
Genes (23): KBTBD11, EVI5L, POLH, ZSCAN5A, UBAP1L, ZNF785, BORCS5, BAG5, TNFSF14, CLIC3, PTN, ERMAP, LY6D, SPHK2, CCDC9, NCCRP1, SLC7A11, FKRP, RRM2, MPP7, SAT1, MASP1, APOBEC3D

Column: pcbi.1010761.s009.xlsx-Endo_GEMs-V5259
Genes (25): RPS29, JDP2, PRAM1, C2, MAP7D3, VMO1, TRPS1, ALPL, TMEM209, SPATA6, OMA1, RUBCNL, SOX17, DGAT2, CST7, CLCN6, PKIB, PGGT1B, FXYD1, CXCL3, SAMSN1, IL2, FUCA1, CLDND2, TK1

Column: pcbi.1010761.s009.xlsx-Endo_GEMs-V5260
Genes (22): IGFBP3, ZNF500, LENG8, SERPINB4, GPR155, AGO4, NFE2L3, SULT1A1, LIN37, PROK2, CDKN3, KBTBD3, PRDM1, EGFL6, FGFBP1, AGMAT, COLGALT2, DUSP23, MMP10, CPA3, ADM, SNTB1

Column: pcbi.1010761.s009.xlsx-Endo_GEMs-V5261
Genes (27): MMP9, SNAPC4, RNF24, MITF, JADE2, BLNK, SLFN12L, MYB, MMRN2, KIAA1958, ZBTB2, APOA1, PIP5K1B, SLC16A11, PRG4, ANAPC1, SPI1, ACADSB, HBB, KIF22, ACRBP, RP2, TCAP, PRH1, ZFAND4, NIBAN1, TMEM170B

Column: pcbi.1010761.s009.xlsx-Endo_GEMs-V5262
Genes (25): MEOX1, ZNF570, PLEKHN1, LASP1NB, ZNF141, TRAPPC14, LMTK1, SLC16A4, SENP3, CAPRIN2, RIC3, AKR1C3, ZNF582, PYGL, CCR4, TUBA1B, WHRN, ZNF251, SQLE, TNFAIP6, CABP4, TTPAL, SYT11, SNX10, SEC24A

Column: pcbi.1010761.s009.xlsx-Endo_GEMs-V5263
Genes (26): ZNF600, ZNF280B, NEK5, NPIPA1, ZNF566, TXNIP, ENO3, KRT1, PTGS2, LRP1, ANKRD49, TDRD7, NCF2, CABP4, CEACAM4, TREM2, FKRP, IL4I1, ADAM28, TRABD2A, DUSP28, RBKS, SNX20, C19orf47, ZNF324, ALS2

Column: pcbi.1010761.s009.xlsx-Endo_GEMs-V5264
Genes (23): DPT, IFI44L, LY75, PCNA, DHX34, IPCEF1, NOMO1, AREL1, RRAGD, HECTD4, RBM47, RPUSD2, THBS1, APOBR, RAB12, ANKS1B, MYB, ECHDC2, PRKAB2, LUM, SLFN11, HS3ST1, ITGAE

Column: pcbi.1010761.s009.xlsx-Endo_GEMs-V5265
Genes (22): FUT7, WDFY4, FAM13C, ZFYVE26, HEMK1, BASP1, CLEC7A, CXCL13, GPR137B, CD40LG, MAP3K5, TMCC3, HENMT1, MICB, CLDND2, NLRP2, MASP1, USP18, CTSS, DPF3, ZNF684, THEMIS

Column: pcbi.1010761.s009.xlsx-Endo_GEMs-V5266
Genes (23): ZNF845, BRSK1, DPP4, C5AR1, ACCS, GAB2, IRF4, LTA4H, RTP4, SAA2, BCL2, S100A12, PREX1, LIPE, FDXACB1, ZNF784, BAG3, LRRC14, CLCA2, DOCK2, EHF, LRRC8D, SNX10

Column: pcbi.1010761.s009.xlsx-Endo_GEMs-V5267
Genes (21): AKR1C2, RAB12, PLAC8, SLC46A3, CA13, NELL2, HSF4, AP1G2, ZNF549, TOP2A, LIMK1, YPEL4, ADAP2, LYNX1, RBM41, ADCY7, CATSPERG, ARK2C, SIK3, ZNF155, FILIP1L

Column: pcbi.1010761.s009.xlsx-Endo_GEMs-V5268
Genes (28): CCRL2, NPC1, ZNF529, PERP, CCL28, TMEM176B, KLHL18, FAXDC2, LIMK1, DBF4B, ZNF583, HDAC9, ZBTB41, QTMAN, NHLRC4, CRCT1, GPR183, FIBIN, ZZEF1, ST8SIA1, GMEB2, IFIT2, SERPINF1, TESPA1, SSTR3, SLC31A2, P2RY10, CLDN15

Column: pcbi.1010761.s009.xlsx-Endo_GEMs-V5269
Genes (21): PLEKHN1, KDM5D, CIDEB, NR4A2, CLDN7, GARIN2, IFI30, KCNJ8, SOD3, GIMAP5, PHF12, SLA2, TMEM144, FRAT1, DUSP28, ATAD2, FEZ1, CRABP1, CHI3L1, FAM13C, BCL2A1

Column: pcbi.1010761.s009.xlsx-Endo_GEMs-V5270
Genes (22): AGER, ANGPTL4, ZSCAN5A, ZNF784, PIF1, AKR1C1, FAM13C, PDLIM3, ZNF77, ITPR2, ZNF546, ZNF445, ITPK1, FBLN1, ATOSA, ADGRG5, CSTA, PLEK, SUSD1, LAIR2, UTS2, TRIM35

Column: pcbi.1010761.s009.xlsx-Endo_GEMs-V5271
Genes (23): RARRES2, INHBA, MPZL3, DMGDH, AIF1, PI16, NPIPB5, MMP9, TRAPPC5, ALOX5, CXCL6, MICAL3, R3HCC1L, PSD4, SDC1, TSPAN32, LILRA4, ACTC1, KRT15, GLUL, AUTS2, SLC35E2B, RDH5

Column: pcbi.1010761.s009.xlsx-Endo_GEMs-V5272
Genes (22): SETD1B, KLF5, NR4A1, ASB7, PARP8, ARL11, KLF8, TOP2A, NUDT17, CDADC1, RNASEL, PGAP3, TM7SF2, ARL5B, TMEM116, ZNF440, CD247, RLN1, PRKAR2B, CD3G, PTER, ATP1B3

Column: pcbi.1010761.s009.xlsx-Endo_GEMs-V5273
Genes (25): AIF1, ABI3BP, ZC3H6, ETFDH, F8A3, ZKSCAN8, HARBI1, GPR82, SERP2, IL4I1, YPEL4, CD27, CARD11, APBA2, PGGHG, CHRNA1, PLEKHB1, MPZL3, DNAJC16, CYGB, RFNG, CYSLTR1, ITGA4, ADAMDEC1, TUBD1

Column: pcbi.1010761.s009.xlsx-Endo_GEMs-V5274
Genes (27): SLC35E2B, FOXP4, EOMES, CA13, SUPT3H, HK2, PCSK5, ENO2, MPZ, CA2, LTF, SMAD7, C19orf38, SOBP, PDGFD, LILRB3, CLEC11A, PIDD1, TMEM144, IGSF22, PILRA, PLD4, SEC31B, ZCCHC7, LRCOL1, IL9R, COL1A1

Column: pcbi.1010761.s009.xlsx-Endo_GEMs-V5275
Genes (23): CD4, MSH3, TPD52, LIMD1, ZNF592, ZNF841, SLITRK4, PTPRG, TNNT1, RASD1, PHLDB3, NRF1, MAD2L1, CIART, R3HCC1L, LAMB3, CXCL13, ARHGAP12, SMPDL3A, GPALPP1, MCTP2, CHST2, IGFBP5

Column: pcbi.1010761.s009.xlsx-Endo_GEMs-V5276
Genes (24): KIR3DL2, SUPT3H, CDK5R1, ABCA4, YOD1, HSPA6, GREM1, PDK3, COL13A1, SYT15, CLDN3, TRPM2, GTPBP10, TDRD7, SPAST, H1-3, IL11, RBM15, RPUSD2, ZNF589, MXRA8, TGFA, FUCA1, MAP1LC3B2
